Paper: PMC10130515
Gene lists read by software from the paper's tables and supplementary files (Rummagene). Names were converted to human gene symbols, whatever the organism studied; row order is not kept.

Column: DataSheet_1.docx-1-Gene; DataSheet_1.docx-3-Gene; DataSheet_1.docx-4-Gene; DataSheet_1.docx-6-FADSs
Caption: of BC and adjacent normal tissue samples were collected from patients with BC ( **Table S1**)  Click here for additional data file
Genes (7): DEGS1, DEGS2, FADS1, FADS2, FADS3, FADS6, SCD

Column: DataSheet_1.docx-1-Alias
Caption: of BC and adjacent normal tissue samples were collected from patients with BC ( **Table S1**)  Click here for additional data file
Genes (7): DEGS1, DEGS2, FADS1, FADS2, FADS6, SCD, SCD5

Column: DataSheet_1.docx-7-Unnamed_0
Caption: of BC and adjacent normal tissue samples were collected from patients with BC ( **Table S1**)  Click here for additional data file
Genes (6): DEGS1, DEGS2, FADS1, FADS2, FADS3, SCD
